Paper: PMC11648520
Source: Rummagene, which extracts columns of genes from supplementary tables. Genes are given as human symbols even where the study used another organism, and not in the table's order.

Column: evcna-5-3-455-SupplementaryMaterials.pdf-0-Marker
Genes (10): CD63 PDCD6IP HSPD1 HSPA5 CD82 TSG101 CD9 CD81 HSPA1A CCT2
